Paper: PMC12607124
Gene lists read by software from the paper's tables and supplementary files (Rummagene). Names were converted to human gene symbols, whatever the organism studied; row order is not kept.

Column: main.nxml-Table_2-Formula
Genes (6): ATP5PF F2 F3 F5 F7 F8
